Paper: PMC13384037
Source: Rummagene, which extracts columns of genes from supplementary tables. Genes are given as human symbols even where the study used another organism, and not in the table's order.

Column: ADVS-9999-e76541-s002.xlsx-TF_acsl1-Table_S3_Differentially_expressed_transcription_factors_associated_with_high_ACSL1_expression_in_breast_cancer_samples; ADVS-13-e76541-s002.xlsx-TF_acsl1-Table_S3_Differentially_expressed_transcription_factors_associated_with_high_ACSL1_expression_in_breast_cancer_samples
Genes (446): ABL1, AGO1, AGO2, AHR, AKT1, ANXA2, APTX, AR, ARHGEF1, ARID1A, ARID1B, ARID2, ARID3A, ARNT, ASCL1, ATF2, ATF3, ATF4, ATM, ATOH8, ATR, BACH1, BAG1, BATF3, BCL11A, BCL2, BCL6, BCLAF1, BHLHE40, BRCA1, BRCA2, BRD4, CASP8AP2, CAV1, CBFB, CCAR2, CCL5, CCNA2, CCNB1, CCND3, CCNG2, CDAN1, CDC16, CDC20, CDC25A, CDC25B, CDC34, CDC5L, CDK2, CDK4, CDKN2A, CDX2, CEBPA, CEBPB, CEBPD, CEBPZ, CENPE, CENPF, CHCHD3, CHD1, CHD2, CHEK1, CIC, CITED2, CIZ1, CPEB1, CREB1, CREBBP, CTBP1, CTCF, CTNNB1, DDX59, DLX1, DPF2, DROSHA, E2F1, E2F4, E2F5, E2F6, E2F7, E4F1, EBF1, EGR2, EGR3, EGR4, EHF, EIF2AK2, ELF5, ELK1, ELK3, EP300, ERBB2, ERF, ERG, ERN1, ESR1, ESR2, ESRRA, ESRRG, ETS1, ETS2, ETV1, ETV4, ETV5, ETV6, EWSR1, FHL2, FIP1L1, FLCN, FLI1, FOS, FOSL1, FOXA1, FOXC1, FOXC2, FOXD1, FOXF2, FOXJ2, FOXK1, FOXK2, FOXM1, FOXO1, FOXO3, FOXP1, FUBP1, FUBP3, FUS, GABPA, GATA1, GATA2, GATA3, GATA4, GATA6, GLI2, GRHL2, GRHL3, GTF2B, GTF2F1, HDAC3, HDAC5, HDAC8, HDGF, HES1, HES6, HIC1, HIF1A, HIF3A, HINFP, HMBOX1, HMGA1, HMGA2, HMGN1, HMGN2, HMGN3, HNF1A, HNF1B, HNF4G, HNRNPH1, HNRNPK, HNRNPL, HNRNPLL, HNRNPUL1, HOXA1, HOXA10, HOXA5, HOXB4, HOXB7, HOXB9, HOXC4, HOXC6, HOXD9, HSF1, HSF2, HTATIP2, ID1, IKZF1, IKZF2, ILF2, ILF3, IRF2, IRF4, IRF6, IRF7, IRX1, JARID2, JUN, JUND, KAT2B, KAT5, KDM1A, KDM3A, KDM4B, KLF2, KLF3, KLF4, KLF5, KLF7, KLF9, LDB1, LEF1, LHX9, LIN28A, LIN28B, LMNA, LMNB1, LMNB2, LYAR, MAF, MAF1, MAFB, MAFG, MAFK, MAPK1, MAPK14, MARK2, MAX, MAZ, MBD2, MBD3, MCM2, MECP2, MEF2A, MEF2D, MEIS2, MITF, MLXIP, MSX1, MTA2, MTF1, MXD3, MXI1, MYB, MYBL2, MYC, MYCN, MYT1L, NANOG, NCOA1, NCOA2, NCOA3, NCOR1, NCOR2, NFAT5, NFATC1, NFATC3, NFE2L1, NFE2L2, NFKB1, NFKB2, NFX1, NFYA, NFYB, NKRF, NKX2-1, NMI, NONO, NPAT, NR2C2, NR2E1, NR2F2, NR3C1, NR4A1, NR4A3, NR5A1, NR5A2, NRF1, NSD2, NUP35, OSR1, OTX2, OVOL2, PAN2, PARK7, PAX2, PAX3, PBX1, PCBP1, PCBP2, PCNA, PGR, PHB1, PITX2, PKN1, POLR2A, POLR2G, POLR3A, POSTN, POU5F1, PPARG, PRDM14, PROX1, PRPF4, PRRX1, PSIP1, PTBP1, PTEN, RAD21, RARA, RB1, RBBP7, RBFOX2, RBL2, RBM14, RBM15, RBM17, RBM22, RBM25, RBM34, RBM39, RCHY1, RCOR1, RELA, RELB, REST, RFX5, RNF2, RPS3, RUNX1, RUNX2, SAFB, SAFB2, SALL4, SATB1, SETDB1, SF1, SIX4, SIX5, SKP2, SLC2A3, SMAD2, SMAD3, SMAD4, SMAD5, SMAD7, SMARCA4, SMARCC1, SNAI1, SNAI2, SNRNP70, SNW1, SOX11, SOX17, SOX2, SOX4, SOX7, SOX9, SP1, SP100, SP2, SP3, SPDEF, SPIB, SRF, SRPK2, SRSF3, SRSF4, SRSF7, SRSF9, SSB, SSRP1, STAT1, STAT2, STAT3, STAT5A, STAT5B, STAT6, SUB1, SYNCRIP, TAF15, TAL1, TARDBP, TBL1XR1, TBX3, TCEA1, TCF3, TCF4, TCF7L1, TCP1, TEAD2, TEAD4, TET1, TET2, TET3, TF, TFAP2C, TFAP4, TFDP1, TFE3, THAP1, TLE2, TLX1, TOP2A, TOX, TP53, TP63, TRIM28, TWIST1, TWIST2, U2AF1, U2AF2, UBTF, USF1, USF2, VEZF1, WDR77, WRN, WT1, XBP1, XRCC5, YBX1, YBX3, YY1, YY2, ZBTB33, ZC3H11A, ZC3H8, ZEB1, ZEB2, ZFX, ZHX2, ZIC2, ZIC5, ZMIZ1, ZNF100, ZNF143, ZNF148, ZNF165, ZNF180, ZNF24, ZNF25, ZNF254, ZNF263, ZNF384, ZNF395, ZNF43, ZNF431, ZNF554, ZNF574, ZNF622, ZNF658, ZNF665, ZNF708, ZNF746, ZNF750, ZNF85, ZNF91
